Paper: PMC11303197
Gene lists read by software from the paper's tables and supplementary files (Rummagene). Names were converted to human gene symbols, whatever the organism studied; row order is not kept.

Column: fonc-14-1427428.nxml-Table_1-Reagent
Genes (5): CD4 CD68 CD8A MRC1 PTPRC

Column: fonc-14-1427428.nxml-Table_2-Unnamed_0
Genes (22): ABCB7 BIRC6 CDC37 CDK1 CDK13 CDK4 CPSF3 EPHA2 FAS HSPB1 LAMP1 LAMP2 MTA1 MTA2 NUP54 NUP85 PCNA TNPO1 TNPO3 TTK UBE2C UBE2N
